Paper: PMC10104878 (part 78 of 99)
Source: Rummagene, which extracts columns of genes from supplementary tables. Genes are given as human symbols even where the study used another organism, and not in the table's order.

Column: 41419_2023_5788_MOESM3_ESM.txt--Unnamed_627
Caption: on five independent GBM expression datasets for all the human TFs [33] (Supplementary Table **S2**)  Supplementary Table S2
Genes (129): LENG9 CD6 PSMB1 VWA7 NOCT GABRA4 DHRS2 FBXO24 CDA LCE1B TRPV4 PRR35 CDH15 HSPA9 VPS13D INHBC EEF1D HS2ST1 ZNF646 ERBB3 NGDN TINCR FPR2 PDX1 ZSCAN10 RAB1B NADK MEI1 RS1 SHBG LPXN RIT1 ERBB2 MCM6 CCDC125 AVL9 CCL28 PIERCE2 PEX7 MIXL1 UAP1L1 WDR19 TRMT61A CABP5 NELFA GPD2 AQP6 SF3A3 FAM170B BEST2 GUCA2A TCAP CLK1 TFAP2C GUCY2C ADRA1D MMP16 SLC48A1 DNAI2 PCDHGA9 MRPS27 A4GNT WNT8B BBS10 KSR1 HCN2 C20orf173 RBFOX2 SLC35E1 CPAP SAMSN1 ERG28 GCNT4 CYP2C9 C6 XCR1 CRH GSC2 VDR ZNF500 SHD ITGB6 SAMD9L KRT32 GHITM AKAP13 PRG2 MAT1A HAND1 LBX1 SSTR1 TPPP2 AHSG PLEKHG6 FMOD OSBPL7 DCUN1D5 F12 GREM2 NXPE4 PNMA6A HSD3B1 IDI2 CSHL1 PRDM15 C3 FSHB ADH6 ZBTB10 SUFU NPR1 ADCY1 OPA1 PFDN4 VIT ADAMTS1 TSPYL2 RCOR3 BFSP1 KDM6A CDX2 KANK2 SRRT CORO7 NLRP12 UPK1B CASR SH3GL2 ZNF710

Column: 41419_2023_5788_MOESM3_ESM.txt--Unnamed_628
Caption: on five independent GBM expression datasets for all the human TFs [33] (Supplementary Table **S2**)  Supplementary Table S2
Genes (130): RIF1 MLH1 PGLYRP4 CD1B KRAS BCL2L2 TUB SIRT4 CCKBR RERG HMGXB3 SLC18A3 MORC2 EFNA5 IL5 PLAC9 ZNF19 IGFBP3 EDAR NDST4 STEAP3 HLA-DRA INPP5J DUSP9 DRD2 GUCY2C NCR2 MPIG6B CHMP1B DNAH9 RIPK1 MADD GRM2 EPB41L4A SRRT ACP4 SORBS3 DNA2 GCNT3 CSNK1G1 ISM2 GALNT17 CCR3 PNPLA5 PDCD1LG2 DNAJC4 AHSP CHRDL2 ZFP37 BRINP3 SERPINB13 SERPINA6 SAP130 GDF15 TSHB P2RX1 HRG GRIN2C VAC14 SYMPK VENTX REST MUC2 C5AR1 CRYAA SPMIP8 RSPH6A OIT3 PAFAH1B1 FARS2 CACNG2 RASIP1 KCNK13 MEDAG GMPS AP1S2 KCNA2 MYO3B GLYAT PRLH POMC NXPE4 CDHR5 IL26 EEF2 LAMA5 AFP GPR173 TBKBP1 FOXR1 SMR3B SLC17A6 ZNF518A MROH7 RNF214 ITIH1 LAG3 CAMK2N2 ZHX3 CPNE7 SLC5A2 RPL7A CASP10 FCGR2C EDEM3 DNM2 PAX8 MMP26 ACY3 PLEKHM1 MROH2B BTF3 GPT DPYSL4 WT1 RNF24 ZNF180 SMARCB1 KCNA5 MYO9B C19orf33 XPOT UCK1 NRDE2 ARHGAP28 CDKN2A TRIM29 HGH1 YIPF4 MB

Column: 41419_2023_5788_MOESM3_ESM.txt--Unnamed_629
Caption: on five independent GBM expression datasets for all the human TFs [33] (Supplementary Table **S2**)  Supplementary Table S2
Genes (128): PLEKHB1 NUBP1 SRC UBE2D1 B3GNT3 TIAL1 XCL1 NR4A1 DNAAF8 RREB1 CMA1 PPP1R15A EPN1 ASPG PRL C2orf72 INPP4A FOXN4 EFCAB5 ACTRT2 PIGR DRC12 ATG10 OR2F2 SLC6A20 LY6H SPTBN5 NAA16 CNKSR1 LGALS12 GPHA2 CSF2RA CHMP1B CCDC196 ITIH3 SLC2A4 ABCA6 SHB A1CF NCAPG2 GUCY2F PARVG NPFFR1 PRB3 UBE2I GPX2 BTF3 TTN FGFR2 ELAVL2 PDE11A SKAP1 SCHIP1 TPSAB1 CCL2 HRH1 EXOC5 PSORS1C1 CACNA1G PPP1R37 CEMP1 ZNF79 SCG5 ARVCF KANK3 EXOC3L4 EIF1AD BARHL1 ZBP1 PAFAH1B3 DIO3 ZKSCAN2 DNAI1 FOXD1 ZNF839 PDE10A MSH2 ATOH1 KCNC1 RUNX2 FAM234A SEC14L4 SLC35A1 ZIC3 UPK2 PDC IGHMBP2 HLA-DMA KCNJ1 AGPAT2 APH1A SFTPD TPSG1 IGL SREBF2 FNDC11 PLB1 GK2 MYO7A MUC4 HADHA TCEAL3 LPIN3 NOS1 HHLA2 MEF2D PCBP4 NCAPH2 KRT9 MANSC1 ASB16 FOXO4 PRELID2 SRRM2 BOK PALB2 ZBTB7B TREML2 HMGCS2 ANTXR1 FUT6 TBC1D9 IL4I1 MT4 RPL30 FGF8 TMEM63C AKAP3

Column: 41419_2023_5788_MOESM3_ESM.txt--Unnamed_630
Caption: on five independent GBM expression datasets for all the human TFs [33] (Supplementary Table **S2**)  Supplementary Table S2
Genes (129): RGS14 DGCR6L VSTM4 DPP10 ADGRF1 BICDL2 S100A12 MYO10 PSORS1C2 CRACR2B SNTB2 WNT3 RAPGEF4 PAK4 PADI1 PTPN2 COL27A1 ZNF711 AKR1C2 KIF11 WTAP KCNA1 CEP104 CDH16 HPN DNAJB12 PSG2 MAP1LC3A DYNLT3 MC1R IGF2BP1 WDR5B CSH2 TGM4 KRTAP10-11 PARVB DNAH3 ZNF771 UBE2L3 SLURP1 NOXA1 IVD MANEA FGFR2 VIL1 GPR35 ARHGAP45 NEK10 NR6A1 IGL PDE4C PKP4 CACNA1B RUSF1 DNAAF8 KIN PLA2G1B GGTLC1 LLPH AHCTF1 UBA7 KCNH6 TAB2 BRWD1 CPN2 ZNF749 ABHD17B ARHGEF15 MTM1 AKAP5 CEP83 SEC24D TMBIM1 IL31RA RNF170 ARRDC1 MVD SYDE1 ZNRF4 PTPN21 MUC5B KCNC3 SLAMF1 ITIH4 SFTPB GRM2 RTL8C LDB3 RASL11A FGF4 PLCH2 SLC22A8 SUV39H2 ATF7 RBM4 KYNU RNF17 MUSK PPP2R5E MOS PICK1 IL17A CPZ PDCD1 PIK3CG XDH JPH3 RPS6 CD40 SLC5A1 EPM2AIP1 RTEL1 DNAJB5 WNT11 RPS14 ZNF576 PSG9 DEF6 SETD5 LUZP4 ZNF205 TUB SNRPN MAGEA1 SUDS3 CFAP61 F5 GCGR COL4A1

Column: 41419_2023_5788_MOESM3_ESM.txt--Unnamed_631
Caption: on five independent GBM expression datasets for all the human TFs [33] (Supplementary Table **S2**)  Supplementary Table S2
Genes (129): SOCS3 XPNPEP2 CADM3 TEX13B LCN8 GLRA2 PHETA2 UGDH CUL7 LGALS14 MIOX ZNF292 SRRT CEACAM3 SEMA3B GPR15LG TRPV2 SLC26A1 SNX20 PDE6A VWA7 BCAM BTF3 LRP1B ACACA LMNB2 KLK15 NAMPT KIF12 ADK PDE3B MBD3L1 IKBKG DLX2 SLC4A7 PCM1 ZNF706 GALP CDK3 KLHL20 FGF16 KRT5 UPK1B RDH16 PNMA3 ESR1 GJA8 SLC39A8 NPC1L1 PPP1R3F ZNF708 MC2R CDX1 GDI1 LY9 TNC CALML3 PRKCQ DOLPP1 SCLY SPMIP5 SAMD14 ITPR3 MAP2K5 RAB33B KIRREL1 PSG3 PLEK2 DNHD1 ADRA2C ZNF213 GATA2 ADAMTS18 NMNAT1 FGF18 NDST3 CMSS1 CR1 PRR15L TTC22 ENC1 CTPS2 IDUA UCP2 BRAP KLF12 TEX55 SYNGR1 RAET1E HNF1B GGTLC1 ZNF425 PTBP2 TRIM36 PZP DNAJC6 TOM1L2 PDIA2 GATA1 NRL CNNM2 WDR59 CHIC1 GRIN2C LDB3 STAT3 CD24 SCTR CLEC1B NASP PLIN5 S100A5 BAIAP2L2 NGF ODF4 SSX3 H2AZ2 SLC10A1 IQCB1 RHOD GRIN2B FOXP2 COL5A2 HEMGN FPR3 NUDC CD22 GPX2 TCN1

Column: 41419_2023_5788_MOESM3_ESM.txt--Unnamed_632
Caption: on five independent GBM expression datasets for all the human TFs [33] (Supplementary Table **S2**)  Supplementary Table S2
Genes (129): ACBD6 NDRG4 CPNE6 UMOD STATH JPT1 CCL1 SLC52A3 CA7 OVOL1 CIZ1 B4GALNT3 ZNF182 COL13A1 HSPB3 NTSR1 JAK3 NCR2 ASB13 RASGRF1 CHCT1 IL19 APOBEC3C MC3R HOXD9 ETV1 ELOVL5 TAF15 MLPH DHRS2 ACTRT2 DCTD POLR2B GARIN3 RHAG ZNF133 SMG6 PDE7B IL18RAP PAPOLB SETD6 TAOK2 CRH ACLY PRRX2 EIF3E ZZEF1 TNFSF11 KLHL20 KRABD4 ADRA1A PAX5 RNF111 GABRQ CSF3 SRCAP PLP1 PVR DDX6 NTN4 VAV1 AMHR2 RPS6 TSR3 LKAAEAR1 RAI1 RHCG CCT8 MROH9 NUP88 CLBA1 GYPA MLN ALKBH4 PDLIM7 GJA5 TUT1 SSTR1 KCNK12 PLCB2 ZNF556 SLC30A2 DNAH3 KRT9 CETN1 UBE2Z PHF10 PCDHGB6 ZBTB7C SLC10A2 SIRT5 ART1 KLHL7 ABAT BCAS4 SERPINA4 DNAH2 CDH7 RGP1 PSG6 BCL2L15 BICDL1 ACTL7A UBASH3A H2BC14 TRIM31 GRIN1 GPAA1 CST2 MBOAT7 RBM17 AKAP3 COG5 FAM86B1 PLA2G12A MVK RPL14 INSL3 COL6A1 ANKRD24 CPT2 NMUR1 TCF3 ADGRA2 WNT1 LTB4R ZNF646 RBBP8 ADCY10

Column: 41419_2023_5788_MOESM3_ESM.txt--Unnamed_633
Caption: on five independent GBM expression datasets for all the human TFs [33] (Supplementary Table **S2**)  Supplementary Table S2
Genes (129): AGAP2 RASL11B MTDH MEGF6 SETD4 PTPN1 GSK3A VCAM1 RDH8 GMDS LALBA ORC4 KATNBL1 EHMT2 SH2D2A WNT2 KCNC2 WNT10B SLC30A2 CAV3 KDM4C GPATCH1 PCBP3 GLRX LRRC3 NUDT22 PDHA2 CD207 DERL1 CCT8L2 CACNG1 NIFK BPIFB1 PDE6H NCR1 TAF1L CACNG5 LMOD3 SERPINA2 ICOS REEP1 TANK SNW1 CEACAM19 NR6A1 GRK3 NMUR2 EBAG9 WNT3 CDKL2 CMA1 SPATA32 LMNB2 NOP9 SIRT6 FOXP3 DLGAP2 KHK DKK4 UCP1 EGLN2 MECOM PRDM8 SCT SNRNP40 ERAP2 CSH2 KDM4A NCALD ATAD2B LRRC52 DENND1C TAOK2 WIZ PCDHA10 PCSK2 MYO3A RHOD CHRNA6 KRT85 SHANK3 SIRT5 RECQL5 PRKCG LZTS1 ATP4A TRERF1 LGTN SAMD4B CSH1 DLX4 PRRC2A CTSG PRR13 PALLD ZNF74 IFNA8 CCL16 ST3GAL4 ENPP3 PRB1 KRT37 CELF3 DMPK KCNH6 GPR3 OSBPL3 HLA-DOB CXCR3 TAL1 GALR3 GKN2 SFTPB RTN4R NKX3-1 IER5L SLC13A4 PHF7 SCAPER PNPLA2 CD300C ACTL7B CCDC42 HHLA1 TLDC2 KRTAP2-1 CAND1 PI4KA ZNF224

Column: 41419_2023_5788_MOESM3_ESM.txt--Unnamed_634
Caption: on five independent GBM expression datasets for all the human TFs [33] (Supplementary Table **S2**)  Supplementary Table S2
Genes (133): DUOX1 EPX CCDC82 MEP1A H3C11 PRRG3 P3H1 MAP3K13 GNA15 H1-3 TRIM31 BACE2 SERPINB12 H1-1 PRAMEF12 DNAH8 H2BC14 BCL2L11 PPEF1 DRC12 LTB4R2 BSND TMEM92 HGFAC HTR1B OSGEPL1 CHMP2A CHCT1 ADM2 LAMP1 CEP170 ZNF571 PAGE4 BCL11B TMED8 GTF3C5 RNGTT ELN GUCY2F SLC1A6 KRT31 MAP2K6 PRKCG VCX2 SERPINA2 TNK1 CRH STEAP3 FABP2 ADAT3 ZNF419 FYB1 WNT6 PRDM11 DDX28 PLCB1 OR10H1 EEA1 C20orf173 LMNA GRK2 ZNF280D FBXO40 OPRL1 GABRG2 LGR5 CARD14 ZCCHC17 TRPM6 VRK2 SCEL ASTE1 OAZ3 ODF4 GUCA2B KCNA1 NENF MUC4 WNT5B NPAP1 CAPN7 NFAM1 B4GALNT2 MAPK11 GUCY2D ZC3H8 RTN4R SEC31A GP1BA SLC5A7 FFAR3 KIAA1755 SYN2 FUT6 BHLHE40 SORBS1 HNRNPR TNFRSF10D ATP1A1 PDZD7 CCL21 PTCD3 ZNF136 VWA5B2 IZUMO4 ATP2C1 WNT10B GSPT1 MESP2 HDAC11 CDC14A UBE2NL VGLL1 ZNF500 GLUL SNIP1 SRC PGLYRP4 USP22 GHSR UPB1 PSG1 PEX16 GFOD2 MKRN3 SLC22A11 RBKS TRIM27 SNX17 ACAN PADI3 CLTB KRI1

Column: 41419_2023_5788_MOESM3_ESM.txt--Unnamed_635
Caption: on five independent GBM expression datasets for all the human TFs [33] (Supplementary Table **S2**)  Supplementary Table S2
Genes (130): CLEC10A TRIM61 TMPRSS6 NEU2 NKG7 PROM2 CCL25 SLC22A13 H3C12 CIITA KIF12 SLC25A47 PRKCG PFKFB1 KLK8 OR1F1 DEF6 HDAC6 CDCP1 MYCBP SYT7 PGBDF HIPK1 EXOC3L1 GEMIN8 SCGB1A1 ST7 PCP4L1 FGF16 E2F4 SFRP4 CD22 CD40 CCL28 MYH1 ATG4B SCP2D1 RNF138 DNASE1L2 CAMK1G TEX101 CYSLTR2 IL33R NFATC3 PNMT ZCCHC10 HTR1E WIPF1 PDYN POLL HABP2 TEX10 FKBP8 DYRK1B PIK3C2B SCFD1 TERT TOP2B APOA1 NTSR2 OOEP MADD PKP2 MYOG KYNU COL8A2 SKAP1 KCNAB2 FHIP1A CSNK1G3 RBPJL MAP4K2 TOE1 SLC12A7 MEPE B4GALNT2 ZNF14 GLI2 CD5 FXR2 CACNB1 WNT11 EBAG9 HBQ1 DRC5 DHDH MLLT3 IL2RB CLN6 MAK16 GHRL PNLIPRP2 CAMK2G KLK4 PCGF2 DOC2B HMGXB3 GJD3 CFAP74 CIZ1 OR51B2 BARX2 RLN1 CPT1A THBS1 SRSF9 FNBP1L SLC6A4 HSPA12A VMP1 C1orf116 SLC46A3 ANKFY1 ISOC2 HPS6 PDE6C MAST1 PLA2G2E WNT7A LGALS13 ZFPL1 CACNA1F P4HA3 SLC22A17 PDZK1IP1 CCDC22 ASB14 SOX1 DNAAF8 GABRQ

Column: 41419_2023_5788_MOESM3_ESM.txt--Unnamed_636
Caption: on five independent GBM expression datasets for all the human TFs [33] (Supplementary Table **S2**)  Supplementary Table S2
Genes (136): FAM89B OR3A1 COMT H1-4 MASP2 LMTK1 CFB SLC8A3 TEDC1 MILR1 CDC20B MOV10L1 NPRL3 HBZ ALOX15 ADRB3 TBL1XR1 B3GNT4 COL9A1 KIAA0232 STAG2 TPRG1 PDE4DIP SLC25A43 UNC45B PSEN2 LYPD6B RAB5IF CACNG1 TNS4 KRT40 ADAMTSL1 COL7A1 ATP13A3 CCKAR OTUD7B TRIM4 GLP1R BCAM SLC25A12 CFHR2 FXYD7 FCRL2 CSH2 RTEL1 FBXL18 TEX13A COLEC10 OVOL2 R3HDM4 CACNA1A U2AF2 PCLO GPT SLC22A2 PROCA1 DYRK1B RPL13A KIFC2 PCYT1B IL1RAPL2 REEP1 MPL USP38 LTBP3 AJAP1 MC2R KCNAB3 DPH5 ANKEF1 SLC4A9 PTGES ZBTB40 P2RY4 FAM221B HCRT ANKRD12 SCGB1D1 CCNK CCL1 PBX2 LIPC MUC3A EPHA1 ASF1A CCDC7 RYR2 LMX1A PPM1B ST7 TNNT3 CDC25C TTC3 KCTD2 WNT8B GMPPA PLG TNNC2 FBXO38 NMRK2 PGLYRP4 RPL18 OR10C1 PF4 PTGIR NUDT11 IAPP PIGF PSPN WNT5A CA6 PKLR VEZF1 CHST4 KCNH4 DRAM1 TSNARE1 ZNF236 SDHC AGER MELTF NKAIN1 KLK14 PTH2 H2AC18 TAAR5 SPTB SEMA3G ASIC5 MVK NHERF2 ARHGAP9 GRAMD2B PAIP1 SLC8A2 OR3A2

Column: 41419_2023_5788_MOESM3_ESM.txt--Unnamed_637
Caption: on five independent GBM expression datasets for all the human TFs [33] (Supplementary Table **S2**)  Supplementary Table S2
Genes (132): TMEM190 NENF CHRD KRTAP8-1 H3-4 PLA2G2E ANGPTL7 DNAAF8 PER1 PLA2G3 AGRN YIPF2 PYY EPB41L4B PLEKHJ1 EVC HCRTR2 CRHR1 GTF3A CRP GZMK PFKFB1 UMOD CYP2D6 APBA3 ZMYM6 ADPRHL1 CIMIP2B DRD2 EPB42 TGM1 LRTM2 SSBP2 AGTPBP1 B4GALNT3 ZNF177 SLC22A11 MC3R SOCS3 RECQL VENTX SIRPB1 AACS GPR85 B3GALT2 HPX SLC25A37 IQCF3 STC2 JPH2 CYP2A6 TNXB CRCT1 PDE4C PRPF38B KHNYN ZNF205 BIRC7 KIF7 SLC68A1 PTTG1IP HGH1 CABP5 ITSN2 TP53TG5 EDDM3B USP2 DOK2 BTG4 ECE2 FAM47C RASGRP2 ATP4B PRLR KCNC4 AVPR1B PPP2CA CARD14 ADAM20 HS6ST1 RBP5 SNIP1 SCGB2A2 SNAPC5 TMEM168 MGAT3 KCNJ5 CTH SNX15 SLC24A2 PYCARD AMBN PRSS2 TAPBPL MCEE SNX22 PRSS22 GPD1 MTMR7 NPFFR1 N4BP3 COX6B2 RHOXF1 WT1 BRD3 KIZ PXMP4 PRPF4 INTS14 HNF1B CNGB1 CHRM4 TMEM207 GBP1 KCNQ4 KCNC2 CTDSP1 YIPF6 GNG13 FAXDC2 FBXO24 SLC22A6 JRK GINS2 ADRA1D KLK4 DEFA5 NEUROD4 LRP3 SERPINB12 CA7 FGF17

Column: 41419_2023_5788_MOESM3_ESM.txt--Unnamed_638
Caption: on five independent GBM expression datasets for all the human TFs [33] (Supplementary Table **S2**)  Supplementary Table S2
Genes (120): CACNA1F ARNT PDLIM7 PADI3 FSTL4 UPK1B PCDH1 ROS1 CEP68 PVR CTRC CCNL1 ULBP3 C1orf116 SMC3 NECAB2 CHD3 ZSCAN18 DRD5 EQTN SLC28A1 NOTCH2 B3GALT5 KCNQ4 KCNV2 PPP6R2 MTHFR CD86 THNSL1 MGAT5 ZSCAN26 CFP SLC9A2 KLHL22 FBXO44 PIP SPTB LIMK2 SPPL2B KCND3 SIPA1L3 EPX GLP2R PEBP1 TRIM48 ACADSB CLIC3 ICA1 KLHDC7B RAB2A REG1B EPB41L4A SPTBN4 RASL11B MUC13 ADAM19 TMEM95 ZBTB7B MYOC TBC1D21 RTRAF CTSS HRG SOX13 EPHA8 ZNRF4 BNIP3L DIAPH2 SEMG2 SYT17 LAPTM5 POU5F1B CD6 GSC2 CLEC7A OR51E2 ETV1 ATP10A SIRT5 N4BP1 HOXB1 REEP4 PEX11B MSH4 CD79A MROH2B CHIA MYH7B MPPED1 EXOSC8 AVL9 CCL23 HNRNPC CREBBP RNF39 FANCL TAX1BP3 USHBP1 MAP3K19 BOK UMOD C3AR1 GNB3 CCDC85B MAP3K10 GCGR FHOD3 PSMD5 TCL1A ARHGAP26 FKBP15 TMEM190 PGC PROCA1 CD44 PRL ZPBP SCN10A TRMT2A CD209

Column: 41419_2023_5788_MOESM3_ESM.txt--Unnamed_639
Caption: on five independent GBM expression datasets for all the human TFs [33] (Supplementary Table **S2**)  Supplementary Table S2
Genes (128): HNF4A TOR1AIP1 ZNF202 PCDHA5 ACTB PRDM5 TPP1 STC1 CFB THAP12 C1QA SFN MGAT4B SLC11A1 CYP2D6 KLHL11 S1PR4 SIRT3 MTMR9 SCYL3 TRMT61A PRSS50 HECTD4 TUT4 SPATA16 HEATR5B RCC2 NTN5 RBM12B RIPK3 CEP57 ATG3 PHF14 DMBT1 PITPNM3 CACTIN IL21 XKRX HSP90B1 XDH TKFC ARMC1 TESK2 SUMO1 KCNIP2 TRIML1 CHRNE ATL3 UGT3A1 CXCL1 FASTKD2 PVR STOML2 KLF12 WNT8B PRLH CEBPE ACOT6 NEURL1 CHRM5 ACP6 PKP1 OPRPN B3GNT4 PSORS1C2 UBE2J1 KCNH1 OSM GPR132 VPS4A CYP4F12 MICAL2 SCN7A HPN SPPL2C USF3 HPX MTNR1A LMF2 DHRS12 TRIM29 SERPINB13 ATG13 C11orf16 PTGER1 GABARAPL1 LAGE3 GNAT1 HLA-DQB1 PPIL6 HSPA4 KIF1C SLC5A5 ZBTB7B CASR TCEAL4 PLXNA1 PLAAT1 GYPB SLC22A13 CIITA CYP2E1 KRT25 CTRC PLCB4 ASXL3 TRMT5 CXCR4 KRT1 UQCRB CLPS BSND NENF BMP1 ING4 NFAM1 NECTIN1 SLC28A3 EXOC3L2 ZCWPW1 ASMT CNTN2 BLVRB AGRP PGR BCL11A SUCLA2 NCAPH2

Column: 41419_2023_5788_MOESM3_ESM.txt--Unnamed_640
Caption: on five independent GBM expression datasets for all the human TFs [33] (Supplementary Table **S2**)  Supplementary Table S2
Genes (126): SHC1 S100A14 ADRB3 GAPDH SNCB RGS12 MCM4 BARHL1 GNG13 RUNX1 CALN1 PTH1R MIXL1 MTNR1B EPN1 CYP17A1 SYNE4 RARG CACNG6 ATP2C2 RNF167 MYOZ3 DUOXA1 SURF2 RAD52 TNFRSF8 PTGER4 RGS14 MUC16 CST6 PKHD1 G3BP2 LSM1 RPL18 FBXW10B PINK1 SLC2A4 PRB1 XYLT1 ANXA3 TULP1 NPEPL1 SNCA LTF THAP12 CXCL3 NUDT11 KLHL10 MAPKAPK3 AGPAT2 VIPR1 CDH7 RECQL5 BOK ATN1 RNF103 FGF4 POLR2F AIDA CHRNB4 SPARC KLK14 B3GNT6 DOCK6 MVK CETN3 KRTAP17-1 SEMG1 STYXL1 PDLIM4 OOSP2 PDE4D ATP2A3 L2HGDH PPFIA2 BARX2 GID4 CCDC15 KCNH4 CDKL1 SNRPG GIMAP5 TSSK6 SLTM PDPK1 ABCB5 CNGA4 PLCB3 SLC25A34 CARD14 CHSY3 B4GALNT2 MICU2 FAT2 SACK1F PLA1A GREM2 KLHL35 MYOF FUT3 TJP3 ERLIN2 CD70 KIF12 FOXH1 HUWE1 TOX ADPRHL1 FAM163A UBAP2L RIPOR1 CEACAM7 MIP PHKG2 LEF1 RUNX2 VCF1 MGAT2 CNGB3 GRTP1 DYNC1I1 TMPRSS2 MYT1 MYEF2 CFD STK11

Column: 41419_2023_5788_MOESM3_ESM.txt--Unnamed_641
Caption: on five independent GBM expression datasets for all the human TFs [33] (Supplementary Table **S2**)  Supplementary Table S2
Genes (131): EPM2A PRG3 TUBG2 SLC2A9 VSIG1 MYBPC3 SHANK2 PPP4R3A GSTA1 UBE2Z ST8SIA4 TRIM15 TRIM48 OAS3 FASTKD2 UBFD1 PIWIL1 SP4 FGA KCTD3 SERPINA4 MAGEA10 CYP2S1 SCAMP2 KAT6A SCAMP1 PAAF1 PEX16 LAMP2 SLC35F2 KCNMB1 MUC4 ARTN EVL PAWR AQP5 CD28 IDS TRAPPC10 SPTBN2 FNDC7 PARD6A FAM120C SMARCAD1 CDKN2B IZUMO4 KCNH6 DZIP1 QTMAN AQP8 MLN RAP1GAP INTS1 ADM2 DYDC2 TRIB2 DSC1 TMUB2 C5AR2 PLEKHN1 ZNF235 AMIGO2 ACTL8 RPAIN PRP4K GTPBP8 PAPPA2 PER3 GNLY PGK1 PDLIM4 TM6SF2 ABI1 CCDC57 KLF14 RHOT1 APOC4 RHO TPCN1 TTR DNASE1L3 CAMLG NOS1 GLS ARHGAP1 FOXN1 PYY RACGAP1 CD84 OXCT2 KRT73 MROH2B IFNA21 CIMAP1A VIPR2 ABCG5 SPTB HBE1 SLC6A20 NHSL2 SPATA16 KRT78 INPP5J TEKTL1 CACYBP WDR25 TM4SF20 TMEM94 ZNF280D ST7 TMEM161A UCN3 LY6D IL23R CACFD1 MFSD1 DLGAP2 SLC26A6 KIF1B PTH1R EDA2R FAM171A2 ENAM MEF2B MAP4K1 CLDN6 KCNJ12 GPR22 COL9A1 CBX5 PPM1D

Column: 41419_2023_5788_MOESM3_ESM.txt--Unnamed_642
Caption: on five independent GBM expression datasets for all the human TFs [33] (Supplementary Table **S2**)  Supplementary Table S2
Genes (130): LEF1 SACK1F MLNR SIGLEC7 HADHA SRCAP NUDCD1 GRK2 UNC45A PAQR5 SYNJ1 SPTBN2 ARHGEF28 RAB11B AGRN SLC12A6 EDA DLGAP1 FGFR4 IL33R IL1B TMEM230 ADAM17 CTNNA3 ETV7 ACTRT2 GLRA3 ZNF512B ANGPTL7 ZNF479 MYOM3 CDCP1 C7orf33 CD6 ICA1 CACNG4 RASSF7 MRPS18B HMGN4 GUCA1B NCR2 CREB3L2 PDE6G MYBPC2 RUNX1 PDE12 FKBP11 TBX6 KLC3 RPS6 MIEN1 FXYD6 NLGN2 NAA11 AHI1 ASTE1 FBXO24 TRAPPC9 PHOSPHO1 ORAI2 GREB1L S100A5 LRRN4 PSME3IP1 QRICH2 KLRC4 XYLB NGF OR51B2 PCDHB1 WNK1 TMEM102 CILK1 CDK3 LILRA5 NAT2 IL22 TSGA13 POFUT2 KCNJ5 CDK20 C10orf62 PROM2 SLC44A4 POF1B SLC23A2 HNF4A JAK3 IDUA RSL24D1 PTPRT PAIP2B ALOX5 CTNNA1 VASN MYORG FXYD3 CLEC11A SERPINA6 LPCAT4 APBA1 SFTPB PIGL MUSK BTG4 TRIM50 CACNB3 ZNF516 PRKAG3 SVOP HMGN5 WNT16 SRPK2 BRMS1L DYRK1A COQ7 ALDH1A2 CHCHD7 SLC38A7 PDPK1 SPATA31H1 YWHAQ SYCN SCGN ZNF335 ATP1A4 FNBP1L ANGPT2 ZFPL1 CRYBB2

Column: 41419_2023_5788_MOESM3_ESM.txt--Unnamed_643
Caption: on five independent GBM expression datasets for all the human TFs [33] (Supplementary Table **S2**)  Supplementary Table S2
Genes (128): GLP1R ST3GAL5 RPL18 CXCR5 SF3B4 CA1 AQR DEFA5 TRMT112 NPPB HR NPC1L1 DCLRE1A ADGRG3 PEX5L SOAT2 SERPINB10 NR6A1 PARD6B EDA TMEM60 CTSZ LRRC1 HRH2 PIN4 EPOR RGSL1 TTC13 RAB17 AGFG2 VPS4A NODAL LCOR CDSN SVEP1 CDHR2 DPYSL4 ESRP2 PPP1R37 BGLAP CALCA MAST4 MYF6 UBE2V2 C8G RBKS B3GNT4 MLH3 SRC CSHL1 ANKAR PHLDB1 MGARP IGL DMBX1 COLGALT1 SPDL1 PTGER1 LMNA FSCN3 FNDC3B KIR2DL4 SLC45A2 CKM MEX3D SNRNP27 MIS12 HSPA12A CRYBB2 LYPD4 TMEM184A CAPN2 LRRTM4 SFTPC RBM12B ATP2B3 ADAM8 THRAP3 STX4 FZR1 H2AX CAMK1G MROH9 PHF3 SNTB2 PIGR S1PR5 KLK2 CPZ PRX ATP6V1C2 SYT12 MID1 STAR CORO1B LST1 NACA2 GSK3A LZTS1 MYO18B CDC14B NXPH3 TBX18 WIPF2 SPPL2C SNRPA1 CD19 RNF19A MKNK2 MAT1A IL10RB PAX1 B3GNT6 GDPD5 MMP11 C1orf105 NAPSA ZCCHC10 STKLD1 HEXB PDGFRA TRMT9B SLC5A2 CABP5 BZW1 CHRNG KCNJ9 SLC19A1

Column: 41419_2023_5788_MOESM3_ESM.txt--Unnamed_644
Caption: on five independent GBM expression datasets for all the human TFs [33] (Supplementary Table **S2**)  Supplementary Table S2
Genes (119): BCL2L14 GPR4 MGAT4B ZNF609 SLC4A5 ACAP2 SDF2L1 PRPSAP1 SMOC1 KCNC3 CRP TNS4 ZNF208 LRRN4 AGFG2 PKIA DNAH3 ARMC6 PRKRA SLC24A2 RGS12 RASSF9 SMIM21 FPR3 HNF4A SYP CYBC1 AGR2 PRSS53 CLCN1 CD86 TBX1 EPS8L1 CCDC125 CRTAC1 MUC5AC KRT24 NECAP2 TXK SLC1A5 NXPE4 ZNHIT2 PRG3 SPATS1 PNLIPRP1 WDR64 HAT1 GTPBP1 SCARF2 ART5 NEUROD4 EVC PPP6R3 IGFALS TRMT61B ATP6V1B2 CASP1 ZNF556 PARD3 FOXP3 CD6 MRPS12 ZNF207 SSTR3 IMPG1 BAZ1A CNP SACK1B KCNK5 SYT2 SLC6A7 SERPINB13 KRT1 UCP3 MYO3A CTSE TSNARE1 RECQL5 SFTPC HTR1B KLF14 IL22 ISLR PLAC1 COBLL1 PLA2G5 SAGE1 SPTBN1 HPD NAA16 CNNM2 PLCXD2 LIN7C GPR52 ASCL1 MMP25 SPTBN4 BMP8B SERPINB10 BCS1L SOCS1 SERPINB4 NPFF HIP1R DCAKD ADGRE2 TMEM214 MYH8 MMP11 KRT81 HIPK4 ZC3H15 INTS3 SPRN FXR2 ARHGAP28 PIK3R5 BFSP2 EDA

Column: 41419_2023_5788_MOESM3_ESM.txt--Unnamed_645
Caption: on five independent GBM expression datasets for all the human TFs [33] (Supplementary Table **S2**)  Supplementary Table S2
Genes (122): CRLF1 DSC3 TPCN1 MSH6 SETD2 CST11 SLC6A3 SFTPB GART TAPBPL NRDE2 RIF1 COX6B2 GSTK1 COL6A1 UBASH3A BSPRY KRTAP5-9 KCNMB2 DUOX2 PABPC3 ZNF213 ZGPAT RFPL3 TAC1 CFHR2 NECAB2 TEKT5 PRPF38B KRT85 RBM48 CELA3A SPATA25 EFCC1 WIPF1 COL8A1 PRR19 FRAT1 PPIL4 PLA2G3 BMP8A LDHAL6B HOXB6 BLZF1 CCNB1IP1 SLC8A2 ATP7B EFNA5 SERPINA4 SPG21 HERC3 SULT1B1 GPR31 IL1RN CSDC2 NECTIN1 FDX1 PNPLA2 RIPK3 DNAJC10 SERPINB7 KASH5 IL5RA DYRK3 XPO1 SMC3 TSPO2 CCL25 WFIKKN1 PITPNM1 SLC9A1 IVD PDIA2 RPRM RND1 SPAG11A AKAP5 GABRQ PCDHA2 CA6 MYH8 P2RX6 RASGRP2 GNG11 ADRA2C PNMT ATF6B C8orf74 ICE2 SNTB2 NDRG2 LPAR3 SERPINC1 ANO9 ABLIM2 SYNM HTR1D AKAP8L TINAGL1 ADO ZP4 NT5C1B PNLIP EDC3 ULBP1 AGXT MMP26 PITPNM3 SLC17A9 SLC5A1 WIZ XPNPEP2 TIPE2 TSPEAR ZSCAN4 VGF AOC2 STAR GIT1 NSD3 NPEPL1 PAX4

Column: 41419_2023_5788_MOESM3_ESM.txt--Unnamed_646
Caption: on five independent GBM expression datasets for all the human TFs [33] (Supplementary Table **S2**)  Supplementary Table S2
Genes (125): ESRP1 TMPRSS11D NFATC1 TNPO2 NHERF4 CIMIP1 NGB HMX1 CCP110 CEACAM3 TRIM46 TAGLN2 PAK4 RIDA ELANE MMP8 IBSP H3C12 RTL3 SLC39A1 HIC2 RGMB ECSIT DCPS RFWD3 SLC1A7 HAO1 TBCC PPCDC GRB7 MYEOV SFTPC STXBP1 NLRP4 CDKL2 TBCA QPCTL RECQL5 UGT1A6 LPIN3 GM2A USP33 WDR41 MYOZ1 HERC1 H2AZ1 CIB3 CNFN GRIP1 ATP2A3 MCF2 TFDP3 SCUBE3 EMC3 PKLR ZNF708 FOXA2 FRMD1 SLPI CRYBA4 TPSAB1 DENR YBX2 CACNA1D TTBK2 HTR4 INSL3 AGPAT4 DHRS7 CFHR4 MSANTD2 ZFAND6 HAUS3 MAGI1 OR52A1 PRSS55 CACNB1 MVK MTSS1 CACNG1 LYPD6B HDAC7 ALG2 MDFI XPNPEP1 H2AC4 SNRNP40 DNASE1 MYL2 KCNN1 SFRP1 RNASET2 GRM8 MNDA RIN1 KRT85 MUS81 ISCA1 ANKRD7 DERL3 SERPINB6 NKX2-3 CC2D1A FGFR4 APOA4 APLP2 SLC6A13 SIDT1 PTGDR BICDL1 OVOL1 GRIN1 GFRA4 NOTUM TFEB MAP2K5 HOXD9 OGFRL1 RAB20 PBX1 PADI2 CALML3 DDX54 SRC MEGF6

Column: 41419_2023_5788_MOESM3_ESM.txt--Unnamed_647
Caption: on five independent GBM expression datasets for all the human TFs [33] (Supplementary Table **S2**)  Supplementary Table S2
Genes (119): PNMA1 CARD14 C11orf86 SLC6A2 CRTC1 IL21 KRT71 KIR2DL4 TCP1 SFTPC INTS13 TAF7L ADRA1D PON1 PPP3CB NR2F6 IFNA21 HTR5A PNISR MOS DAO NDNF RAP2A CHRNB2 PAAF1 SLC17A6 THAP9 HBS1L SLC38A7 YIPF2 HSPBAP1 CYP2E1 HHLA2 KCNB2 STRA6 OPRD1 MYO1B CYP4F12 FAM217A BTRC EAF1 BNIP2 PKP1 STAT1 HBE1 OOSP2 PNPLA5 NCLN NUP160 MAB21L4 KLHL40 PRAP1 ALPG SF3B1 DPPA5 HTR1B CBR4 GARIN6 KIF25 SCGB1D1 ST6GAL1 LY6G6C HAO2 KCNN4 IMPG2 ACVR1B ANKZF1 CSMD1 POU2F3 GARIN5B GHRHR CAPN12 HADHA MMADHC SYP TEKT2 ZNF532 LMTK1 IZUMO4 ROPN1 RNF114 CYP1A2 CELA3B NLRP12 TARBP2 HTR6 ATPAF2 WEE1 LILRA6 TRMT61A F10 LKAAEAR1 CHST12 SCN2B JRK SLC16A8 BGN SPDEF PRKCQ FBXO17 HGSNAT RHCG DNPH1 CHRM5 MS4A12 BDKRB2 TRAPPC11 ATP12A STAU1 PDE11A DAZL CASR BIRC7 DHRS7C ADTRP NECTIN1 RETNLB MAP7D3 NCR2

Column: 41419_2023_5788_MOESM3_ESM.txt--Unnamed_648
Caption: on five independent GBM expression datasets for all the human TFs [33] (Supplementary Table **S2**)  Supplementary Table S2
Genes (120): PPM1D YTHDF3 FLACC1 CLTCL1 CHRM2 LRRC1 SLC7A2 PLPP3 CASK UROC1 ASGR1 FCGR2C CGGBP1 CDCP1 SLC6A20 SNCG SYT5 HMG20B WDR59 MOV10L1 INO80D GPR4 ATP11B TPO DPF1 CDK5RAP1 IKZF4 TRIM48 KCNJ3 CXCL8 CXXC4 UGT2B28 PSPN OR1A1 ADM2 CCDC6 S100G DDC CLEC1A CIMAP2 ODAD1 THAP12 PLEKHF2 FBXW2 ATP1A4 ADAT3 CDK3 ICAM5 MTMR10 C16orf78 SRPRA IGL MPL CACNB2 ZNF407 KRTAP10-11 KLK4 TADA3 RPLP2 ELOA UBE2D1 FBL UTP18 PPP1R3F SPTBN1 OPN5 PLEKHA4 PITX3 DPYSL4 GP9 PDIA6 KIAA0513 PRR5 SH3RF2 A1CF RNF39 CXCL5 SYT12 ZMIZ2 KCNQ4 ELK4 FGF6 ARL14 GRIN2C MYL7 MRPL18 RLBP1 A4GNT AVP APOL6 ALDH3A1 ZNF142 EPM2A GARIN3 CACNG6 C2orf72 RSPO1 HTR6 TIMM13 PKP2 SGCD TREH ELOVL1 KLHL36 PDE6G HNRNPUL2 DOLPP1 PLCH2 SLC6A5 HTR3B WDR97 TRIM55 PRSS55 HPX AGXT CCER1 PAOX KRT13 IRF5 FAM153A

Column: 41419_2023_5788_MOESM3_ESM.txt--Unnamed_649
Caption: on five independent GBM expression datasets for all the human TFs [33] (Supplementary Table **S2**)  Supplementary Table S2
Genes (118): FZD10 FBXO21 SP6 SH2D4B COL1A1 IHO1 CCL22 PLEKHG6 GRIN2B NOL8 ZNF335 TMEM92 FGF17 SLC6A5 PATE1 NPPB LYPD6B BATF PAICS PDS5B NIPAL3 RAB3IL1 TRAPPC4 KCTD17 YTHDF3 TACR1 GGTLC1 B9D1 CD80 CNR1 DEFA4 ARMC5 CLDN18 KRTAP11-1 CEACAM4 MAPK8IP3 CSHL1 RIPK4 PPP2R5B TBC1D10C TGM2 ACTN3 F12 OR51B4 BPI C1orf105 RIPOR1 KHDRBS2 PARP8 CNGB3 MPO CXCR5 SLC25A13 GARIN1B HS3ST1 AQP5 RNF186 RASSF7 HS6ST2 PKP3 OTOF AQP3 HECTD4 OBP2A STXBP2 TSPAN7 ADGRG3 BTBD9 ANKRD50 SMCHD1 LNX1 CCND2 CD22 SH2D2A CD3G C10orf95 GRIP2 LY6G5C FKBP11 ITIH1 RDH16 DNAJC10 PEA15 CLN3 IL25 BTNL3 CD70 MYO3A AGRN ZNRF4 PTGER3 SPATA46 MSX2 L3MBTL1 OR10J1 HFE ABCB5 RIMS3 HNRNPD GFM1 APOBEC2 MCM10 DOCK6 H1-7 HMX1 BBS10 ELOA2 MAPK15 CCR6 SLC48A1 SH2D1A RCAN1 SPATA32 CSNK2A1 SH3GLB1 SEMA7A OGFOD3 ESRRB

Column: 41419_2023_5788_MOESM3_ESM.txt--Unnamed_650
Caption: on five independent GBM expression datasets for all the human TFs [33] (Supplementary Table **S2**)  Supplementary Table S2
Genes (119): UGT1A6 FUT7 CCDC85B KCNQ1 CAPN9 B4GALNT2 TSPAN9 BUB1 CYB5A KCNA3 MARCO VGF RP2 ADCY9 MRPL33 RCN1 SSTR2 TFF2 FAM47B TGM3 OR51B2 C20orf204 SYT1 FRMPD1 PCSK4 KEL TRPM3 CHRM4 B3GALNT1 TSSK3 FAM151A BAZ2A DGCR6L SPPL2C CEMP1 POMT1 GUK1 TCAP SLC9A7 GCNT4 GJA5 TMEM40 PLA2G2D XKRX KATNBL1 UNC5A WDR37 GGA1 CYP4B1 GREB1L TNNT1 SLCO5A1 AARSD1 SYNJ2 PRIM1 SIGLEC5 PAFAH1B1 CACNG8 PHF11 TSPO2 TGM2 RFPL2 NOP10 NCAPH2 TRIM25 PERM1 HSPA4 PRSS55 KRT4 C2CD2L CLEC5A OR1A2 GIGYF2 NUP54 CBX2 CPN1 POU2AF2 IL18BP OR1A1 TFR2 ARHGAP32 TBCC CCDC87 RHD MYLK3 MPPED1 VTCN1 NPPC PRKRA SCUBE1 SRRT BRD7 GP2 GAL3ST4 NDST3 SMTNL2 ALOXE3 REC8 SFT2D2 DLL4 CYTH4 STK38L SH3BP2 BCL2 INCENP FNDC8 BTF3L4 SYT13 LRIT1 UNKL BOK NXPH2 SVIL RARRES1 NRP2 USP12 KLHL40 FARS2 LATS2

Column: 41419_2023_5788_MOESM3_ESM.txt--Unnamed_651
Caption: on five independent GBM expression datasets for all the human TFs [33] (Supplementary Table **S2**)  Supplementary Table S2
Genes (114): PVRIG LRCH4 SIX2 GPR25 TPD52 SAMD11 RAB2A LYRM7 CD200R1 TBATA SPATA32 RAB26 ZNF34 ITGB7 SEMA4F CADPS RPL18 ACSF3 DCHS2 RPS17 DNAJB12 MALL RAPGEFL1 ELK1 ZNF143 HTR3C DNHD1 LAMTOR3 SERPINA1 TAGLN MCTP2 AVPR1A SLC25A37 ACSM1 KHK IGF2BP3 KRT38 CACNG7 FAM153A VWA7 RAX2 CYP21A2 PHC2 ZFP14 GTPBP10 LUC7L3 DUSP21 KCNH6 GCGR MARVELD3 ADGRD2 B3GNT4 SIRT6 CCSER2 ELMO3 ACAP1 RERE KCNA3 ASCC1 BTG4 AFF2 H6PD ABCD1 FERRY3 ADPRHL1 CDHR2 TGM4 PLD1 NLRP14 PLAC1 TBL1Y AXIN1 CLMB SLC25A42 CHRND DCT COX6B2 STRADA TFF2 FXYD2 LIMCH1 IGFBP2 SMAD9 QKI SLC2A9 LRRK1 TMEM252 FKBP10 CCDC82 MPZ ABHD16B PHLDB1 BAX ICAM5 HRH3 GNG8 OR1D2 MRTFA ARHGEF15 PPY RHO DSC3 CYP2E1 PRKD1 CYP4A11 IL25 ANKRD24 IDUA OR1F1 KRT15 SLC34A1 CELA2B MMP25 SLC15A1

Column: 41419_2023_5788_MOESM3_ESM.txt--Unnamed_652
Caption: on five independent GBM expression datasets for all the human TFs [33] (Supplementary Table **S2**)  Supplementary Table S2
Genes (123): PRPS1L1 NUP214 MAP3K10 MEX3D TEX13B NXPE4 MS4A2 IPCEF1 INTS5 LZTS1 GLUD1 SLC5A7 MTO1 IGFLR1 CLXN KRT83 FIBCD1 MRFAP1 NPAP1 ATP2C2 LTK C5orf46 BMP7 CHIT1 LAMTOR3 KRT72 C1orf174 CYP2A7 SPDEF CST5 DNAJB11 TOP1 TENM4 OSBPL8 YBX3 INSRR MYOF MEP1B GABRG1 PLXNB2 CCDC70 AMPD3 SH2D6 DYNLT3 NCR1 SLC22A17 UPK3B GALNT8 PRSS54 MFSD12 B4GALNT2 ZBTB11 TNFRSF25 P2RX2 PLEKHA6 WDR55 KNCN ZFR2 LINGO3 FLVCR2 OR2B6 CALML3 GPR15LG CADM3 MSH2 TCF3 RNF20 ACAN ATG13 TTN NRAP CACNG6 ACSBG2 TRPC1 SUZ12 SIGLEC8 EFR3B TSR3 CYP3A43 ZNF292 SMCP WDR48 CHRNA2 KRT85 EFNA3 SMARCA4 IBA57 BBC3 RPS27L IRAK3 ANO9 SEMG2 OR51E2 SLTM CCDC33 SCN11A SLC6A16 DNAH3 PCDHGA11 RNF43 BTBD9 TCAP SERPINB9 ACTR6 N4BP2L1 CLNS1A KCNG3 VCX2 MYOZ3 C17orf75 ATN1 PATJ SPP2 MPO UROC1 ADGRB3 NOD2 NUDC BEST2 SLC10A1 C8A AGER EPS8L1

Column: 41419_2023_5788_MOESM3_ESM.txt--Unnamed_653
Caption: on five independent GBM expression datasets for all the human TFs [33] (Supplementary Table **S2**)  Supplementary Table S2
Genes (118): DSCAM BSPRY TMEM95 RNF185 KIF17 PCDHGA9 TNNT3 MAPK13 PIK3CD SNIP1 PPAT TEX14 RRAS2 TEKTL1 FERD3L SRRT ZNF552 H2AC17 KLK14 DNAAF8 GOLT1A PHEX HECW1 ARVCF PTCRA DEFB124 DNHD1 SH2D3A TSPYL1 PICK1 RUNX1T1 GJB4 RUSC2 L1CAM CNMD RPS28 AHSG KDM7A RGR BMP15 PEAK1 TNS1 ANKRD55 PPP1R3E USHBP1 BCL6 RHAG SYT13 UBL5 PLS3 TACR3 PNLIPRP1 CTRB2 HTR7 AGXT PFN2 CCER1 TEDDM1 SYT15 WDR12 FRMPD1 PFDN6 ARMC6 TAF3 SNED1 EIF3J PIP4K2B CHML S100A5 PLEKHG3 GPR137 ATF1 GRM1 DYNC1H1 TUT1 RGS12 LAMC2 HFE HGFAC ZNF292 WNT8B OR12D3 RAP1GAP ALX1 CEP250 SLC10A2 NHLH2 MSR1 CSNK1D SPAG11A LSMEM2 CRYBG2 NALF1 MAP1A STAB2 COLGALT1 HOATZ ITGB1BP2 FOXL1 OCA2 PNPLA2 ZSWIM8 TFPI METTL3 SHANK1 TNS4 SOCS7 TRIM31 ADD1 ATN1 MAP2K5 VCX2 LHX3 GLIS1 TMEM267 INO80D CHRNA4 CNP

Column: 41419_2023_5788_MOESM3_ESM.txt--Unnamed_654
Caption: on five independent GBM expression datasets for all the human TFs [33] (Supplementary Table **S2**)  Supplementary Table S2
Genes (113): H1-8 WDR91 DLGAP2 GPNMB ASB13 KIRREL1 KRT9 MTMR7 ZCCHC14 GAST DUS2 UCN3 GAS2L2 GGN EIPR1 TERT KLK14 KLHL11 ISM1 C14orf180 PPY CELA1 SLC1A7 CEMP1 INO80D PLEKHG6 TAAR5 NCR2 KCNQ2 ADCY10 CORT ZBED2 EVC TMA16 ATOSA PLA2G1B MRPS31 LBP ATG10 NCR1 SPATA6L TGFB1 TRPM2 MICAL2 FOXC2 MYOM3 TARS1 KIR3DL3 ADRA1A SLC12A3 SLC4A1 SCAMP1 PDE1C MTMR8 USP15 OR10C1 RIT2 PLSCR1 RNF39 OSBPL9 H2BC11 PLXNB2 CFAP74 WDR47 SHCBP1L PRRX2 VIPR1 PCDHA10 CEP170 ITGB1 TAF8 AGXT SLC35C1 CCDC62 PCDHA6 AKAP5 DENND2D SPATA16 TDRKH RHO ARID3B ADRA1D ITPKA APOA2 ATP4B CA5A TCF15 EPB41 ALAS2 MBNL1 PRDX2 BNC2 NXPE4 LAGE3 CSHL1 TRIM11 LCN1 CDC23 DNPH1 CD33 SPAG11B SUMF2 SMG7 SHBG AMIGO2 RPL23 ANKRD50 SEC62 SCGB3A1 ALG13 COL4A2 SPAG9 PML

Column: 41419_2023_5788_MOESM3_ESM.txt--Unnamed_655
Caption: on five independent GBM expression datasets for all the human TFs [33] (Supplementary Table **S2**)  Supplementary Table S2
Genes (116): SPAM1 LY6G6C SLC17A3 AXL POU5F1B DCDC2B CYP2C9 CNIH4 KLHL11 NYX AICDA RIOK2 APOBEC1 OMP AMN PCDHA3 CLCN4 CTNNAL1 MAP2K7 MMP8 EIF3J TRIM40 CD200 MYH3 AKAP1 ADCK5 PRPS1L1 KISS1 TMEM37 SCN1A KCNH4 PLD1 SLC30A2 FOXD1 SPMIP3 THNSL1 SLC19A1 CIITA XCL1 KLHL23 XKR8 FXR2 ZNF248 PLG IRAK2 H1-3 ZBTB39 CELA2A PPIL6 SLC30A5 ALOX15B CAV3 HTR2C NIPBL TSPO PDC RNF17 NEMF RNF133 AUH PGLYRP2 FUT6 MYH14 GGTLC1 NIBAN3 CEP76 CARTPT SLC22A1 TMCC2 SMARCA1 ZNF706 KRT33B PLEKHN1 MAP1S GAPDHS LECT2 CACNB1 CD6 PGAM2 LAMA4 HTR3B NMT1 HS3ST3B1 PKLR CTAG2 KCNQ2 SLC6A2 IFT122 GTPBP1 KLHDC7A TMPRSS13 FAM168B SLC44A3 EPHB4 CDC42BPA AVP NALF1 DNAH3 CD8B FLT4 PIWIL2 AVPR2 TTLL10 MUC5AC TRPV4 SMPD1 OR6A2 PPP5C NCF2 COL4A1 MTNR1B MUC2 CLCA2 ZC3H13 CHD9 RIN3
